Paper: PMC7597348
Source: Rummagene, which extracts columns of genes from supplementary tables. Genes are given as human symbols even where the study used another organism, and not in the table's order.

Column: entropy-22-01177.nxml--Codes
Caption: and points corresponding to the objectives of innovative activity (Table 10 and Figure 4, **Table 11**)  Variables describing the goals of innovative activity in the years 2008–2010, their degrees of importance for innovative activity of enterprises with regard to product or process innovation in 2008–2010, and the method of codingG1G2G3G4G5G6G7G8G9G10
Genes (6): PRB3 BAG6 GPANK1 C6orf47 CLIC1 MSH5
